Gene lists read by software from the paper's tables and supplementary files (Rummagene). Names were converted to human gene symbols, whatever the organism studied; row order is not kept.

Genes (2017): A2M, AARS1, AARS2, ABCA7, ABCB1, ABCB10, ABCB7, ABCB8, ABCD1, ABCD3, ABCG1, ABCG2, ABCG8, ABHD10, ABHD11, ABHD17A, ABHD18, ABHD2, ABHD3, ABI3, ABI3BP, ABLIM1, ACACA, ACAD11, ACAD9, ACADL, ACBD4, ACE, ACE2, ACOT4, ACOT9, ACP2, ACSM5, ACSS1, ACSS2, ACSS3, ACTA1, ACTB, ACTR1B, ACTR3, ACTR5, ACVRL1, ADA, ADAM33, ADAMDEC1, ADAMTS2, ADCY4, ADGRF4, ADGRG5, ADH5, ADRA2A, AFAP1L2, AFF2, AGBL5, AGK, AGMAT, AHCY, AICDA, AIFM1, AIFM2, AKAP12, AKIP1, AKIRIN1, AKR1A1, AKT2, ALAS2, ALCAM, ALDH18A1, ALDH5A1, ALDH7A1, ALDOB, ALG12, ALOX15, ALS2CL, AMBN, AMBRA1, AMER1, AMHR2, AMOTL1, ANAPC7, ANKH, ANKRD10, ANKRD27, ANKRD44, ANKRD49, ANLN, ANPEP, ANXA11, ANXA13, ANXA2R, ANXA4, ANXA5, AP1M1, AP1S2, AP2B1, AP3M2, AP5M1, AP5S1, AP5Z1, APC2, APIP, APLF, APOA4, APOBEC1, APOBEC3H, AQP3, ARAF, ARAP1, ARAP3, ARF6, ARFGEF2, ARHGAP24, ARHGAP27, ARHGAP28, ARHGAP30, ARHGAP45, ARHGEF16, ARHGEF2, ARHGEF6, ARL2, ARL2BP, ARL5A, ARL6IP1, ARL6IP5, ARPC1B, ARPC2, ARPC3, ARPC4, ARPIN, ARPP19, ARRB1, ARSD, ARV1, AS3MT, ASAP3, ASB1, ASB13, ASB2, ASPH, ASPHD2, ASRGL1, ASS1, ATAD2, ATE1, ATF3, ATF6B, ATF7IP, ATG2B, ATG4C, ATL2, ATOSA, ATOX1, ATP13A3, ATP1A1, ATP2C2, ATP5F1A, ATP5F1D, ATP5MG, ATP5MJ, ATP5PB, ATP5PO, ATP6AP2, ATP7A, ATP9A, ATPAF2, ATRN, ATXN1, ATXN2L, B2M, B3GALT5, B4GALNT2, B4GALT1, B4GALT5, B4GALT6, BAG1, BAG3, BAIAP2L1, BAX, BAZ2A, BBS2, BCAP31, BCAS4, BCAT2, BCCIP, BCL11A, BCL11B, BCL2L12, BCL2L15, BCL3, BCL7B, BCO2, BCOR, BECN1, BEX1, BGN, BIRC2, BIRC6, BKGD, BLK, BLOC1S4, BMI1, BMP3, BMP6, BMPR1A, BMPR2, BNIP3, BNIP5, BOD1L1, BPHL, BPI, BPNT1, BRCC3, BRD2, BRD3, BRI3BP, BROX, BSCL2, BST1, BTC, BUD13, C11orf42, C16orf54, C17orf78, C1D, C1QB, C1QTNF1, C1R, C1orf162, C1orf198, C1orf21, C1orf50, C1orf74, C3AR1, C4A, C4BPA, C6orf141, C6orf62, C6orf89, C7, C9orf72, C9orf85, CA5B, CA7, CABLES1, CAD, CAMKK2, CAMSAP2, CAMTA2, CANT1, CAPG, CAPN1, CAPN12, CAPN5, CARMIL1, CASD1, CASP1, CASP10, CASP2, CASP4, CASP6, CAST, CASTOR1, CASTOR2, CAT, CATSPERG, CAVIN3, CBLB, CBR4, CCAR2, CCBE1, CCDC22, CCDC24, CCDC25, CCDC39, CCDC42, CCDC6, CCDC69, CCDC80, CCDC88A, CCDC88C, CCDC9, CCDC93, CCL19, CCL20, CCL21, CCL22, CCL23, CCL3L1, CCL4, CCL5, CCM2, CCNB3, CCNK, CCNQ, CCNYL1, CCR2, CCR7, CCR9, CCSAP, CD164, CD19, CD1D, CD2, CD200, CD33, CD37, CD38, CD3D, CD3E, CD4, CD40, CD53, CD55, CD59, CD6, CD79B, CD8A, CD8B, CD93, CDA, CDC14B, CDC25B, CDC27, CDC42, CDC42BPB, CDC42EP2, CDC45, CDC7, CDCA5, CDCA7, CDCP1, CDHR2, CDHR4, CDK13, CDK16, CDK17, CDK5R1, CDKL3, CDKN3, CDS1, CDT1, CEBPA, CENPA, CENPE, CENPL, CENPT, CEP120, CEP76, CERS4, CFAP298, CFAP418, CFI, CFL2, CFP, CFTR, CGAS, CHD1L, CHD2, CHD3, CHFR, CHGA, CHML, CHMP1A, CHMP4C, CHORDC1, CHRAC1, CHRDL1, CHRM5, CHST10, CHST11, CHST15, CIDEC, CISD2, CISD3, CKAP2, CKAP2L, CKAP4, CLCA1, CLCN3, CLDND1, CLEC17A, CLEC2D, CLGN, CLMB, CLU, CMIP, CMPK2, CMTM6, CMTM7, CNDP1, CNNM3, CNOT12, CNOT9, CNTROB, COA5, COL14A1, COL4A1, COL4A2, COL5A1, COL6A3, COLGALT1, COMMD10, COMMD2, COMMD9, COPS3, COQ2, COQ5, COQ9, CORO1A, CORO1C, COTL1, COX15, COX19, COX4I1, COX6C, COX7B, COXFA4, CPD, CPNE3, CPO, CPS1, CPXM1, CPXM2, CR2, CRAT, CREB3L2, CREBBP, CREBZF, CREG1, CRKL, CRLF3, CRYL1, CRYZ, CSAD, CSF1R, CSF2RB, CST3, CTH, CTNNB1, CTPS1, CTPS2, CTSB, CTSC, CTSH, CTSZ, CUL9, CUX1, CWC15, CWC25, CXCL12, CXCL13, CXCL14, CXCL17, CXCL8, CXCL9, CYB561, CYB561A3, CYB561D1, CYB5B, CYBB, CYBRD1, CYCS, CYFIP2, CYP1A2, CYP2B6, CYP2R1, CYP51A1, CYRIB, CYTH4, DAO, DAZAP1, DBNDD2, DBNL, DBT, DCAF1, DCAF7, DCAKD, DCK, DCN, DCPS, DCTN4, DDOST, DDRGK1, DDX18, DDX19B, DDX3X, DDX46, DDX59, DDX6, DDX60, DEDD2, DEGS2, DEK, DELE1, DENND4B, DENND5A, DERL1, DESI1, DFFA, DGKE, DGKZ, DGUOK, DHCR24, DHFR, DHRS1, DHRS11, DHRS3, DHX15, DHX34, DHX37, DHX58, DIAPH1, DISP2, DLG4, DLST, DMBT1, DMD, DMTN, DMXL1, DNAJC3, DNMT3B, DNTTIP2, DOCK5, DOCK8, DOK2, DPEP1, DPF2, DPH3, DPPA5, DPY19L1, DPY19L4, DPYD, DPYSL2, DR1, DRAM2, DROSHA, DSG2, DSN1, DST, DTX3L, DUSP10, DUSP23, DUSP4, DVL1, DYNC1LI1, DYNLRB1, DYNLT1, DYNLT3, DYRK2, E2F3, EAF1, EAF2, EBF4, EBNA1BP2, ECE1, ECHDC3, ECHS1, EDEM2, EEIG1, EFCAB14, EFTUD2, EGLN1, EGLN2, EGLN3, EHD3, EHD4, EHF, EIF1, EIF2AK2, EIF3D, EIF3E, EIF3I, EIF3L, EIF4E2, EIF4E3, EIF4EBP2, EIF4H, EIPR1, ELF1, ELF4, ELK1, ELK3, ELMO2, ELOVL7, ELP1, ELP2, EMB, EMC10, EMC7, EMILIN1, ENC1, ENO1, ENPEP, ENTPD1, ENTPD4, ENTPD5, EOGT, EPAS1, EPB41L4B, EPB42, EPCAM, EPHX2, EPS8, EPS8L2, EPS8L3, ERAP1, ERBB2, ERCC3, ERCC6, ERCC6L, ERCC8, ERN1, ERP29, ESD, ESYT2, ETFA, ETV6, ETV7, EXD2, EXOC7, EXOSC2, EXOSC4, EXOSC7, EXPH5, EXT2, EXTL3, EYA2, F5, F8, FAABTP, FAAH, FABP2, FABP6, FADD, FADS1, FADS2, FADS3, FAF1, FAF2, FAH, FAM111A, FAM111B, FAM114A1, FAM120A, FAM204A, FAM20B, FAM217B, FAM3A, FAM50A, FAM53B, FAM78A, FAM89A, FANCE, FANCI, FAS, FAT1, FAXDC2, FBXL4, FBXO3, FBXO38, FBXO7, FBXO9, FCER2, FCHO2, FCHSD2, FCMR, FCRL1, FCRL3, FCRL4, FES, FGD2, FGFR1OP2, FHIP2A, FHIP2B, FKBP4, FKBP5, FKBP8, FKRP, FLYWCH2, FMO5, FMR1, FNBP1, FNDC1, FOXF2, FOXO1, FOXP4, FOXRED1, FRK, FRMD1, FRMD8, FRRS1, FSAF1, FUNDC2, FUS, FUT2, FXYD5, FYB1, FYN, FZD4, FZR1, G3BP1, G6PD, GABARAPL1, GABPB2, GAK, GALNT11, GANAB, GARRE1, GART, GATA3, GATAD1, GBP2, GBP5, GBP6, GCLM, GCNT1, GCNT3, GCSAM, GDI1, GDI2, GDPD1, GEMIN7, GEN1, GET1, GFPT1, GGCX, GGH, GGNBP2, GGT5, GID8, GIMAP1, GINS3, GINS4, GIPC2, GLI4, GLO1, GLRX3, GLTP, GLUD1, GLUL, GM2A, GMPPA, GMPR, GMPR2, GNA11, GNA13, GNAI2, GNAS, GNG10, GNL3L, GNLY, GNPDA1, GOLGA5, GOLM1, GOT1, GPA33, GPALPP1, GPAM, GPATCH11, GPBP1, GPD1L, GPI, GPKOW, GPR146, GPR55, GPRC5A, GPRIN3, GPT2, GRAMD1A, GRAMD1B, GRAMD2B, GRK3, GRPEL2, GRSF1, GRWD1, GSDME, GSE1, GSTA4, GTF2H5, GTF2I, GTF2IRD1, GTF3C1, GTF3C4, GUSB, GZMA, GZMB, H1-10, H2AC6, H3-3B, HADH, HAUS8, HAVCR2, HCCS, HDAC3, HDAC6, HDLBP, HEATR1, HEBP2, HECA, HELQ, HELZ, HEMGN, HERC3, HES1, HHIPL2, HINT3, HK3, HKDC1, HLA-DMA, HM13, HMCES, HMCN2, HMGB2, HMGCL, HMGCS1, HMOX1, HNF1A, HNF4A, HNMT, HNRNPAB, HNRNPH2, HOXB6, HPCA, HPS5, HPSE, HRAS, HSD17B11, HSD17B12, HSD17B7, HSDL2, HSP90AB1, HSPA4, HSPA8, HSPA9, HTATSF1, HTRA1, HTT, HUS1, HYCC1, ICAM2, ICOS, ID1, ID2, IDE, IDH1, IDH2, IFI30, IFI44L, IFIT2, IFNGR1, IFT38, IFT52, IGFBP4, IGFBP7, IGSF5, IKBKG, IKZF3, IL17REL, IL18, IL21R, IL22RA1, IL22RA2, IL2RA, IL4R, IL6ST, IL7R, IMPA1, IMPA2, IMPACT, ING3, INIP, INPP4B, INSIG1, INTS10, INTS6L, INTS8, INTS9, IQCE, IQSEC2, IRAK1, IRAK4, IRF2, ISCA1, ISX, ITGA2B, ITGAL, ITGB1, ITGB2, ITGB3, ITGB7, ITM2A, ITM2B, ITM2C, ITPK1, IVD, IVNS1ABP, IYD, IZUMO4, JADE2, JAM3, JAML, JCHAIN, JPT1, KARS1, KAT2B, KAT6B, KBTBD8, KCNA3, KCNE3, KCNK5, KCTD20, KDELR2, KDM1B, KDM3A, KDM4A, KDSR, KIAA0040, KIAA1217, KIAA1671, KIAA2013, KIF13B, KIF18B, KIF1C, KIF5B, KIT, KLHDC4, KLHL20, KLHL28, KLRG1, KLRK1, KMO, KRT10, KRT19, KRT20, KRT8, KSR1, KYNU, LAMB2, LAMB3, LAMP2, LAMP3, LAPTM4A, LAPTM4B, LAPTM5, LCP1, LCP2, LDHA, LEF1, LEPROT, LETM1, LFNG, LGALS2, LHFPL2, LIFR, LIMK2, LIMS2, LIN7C, LIPA, LIPE, LMBRD2, LMNA, LMNB1, LMNB2, LMO4, LNPEP, LONRF1, LPCAT1, LPXN, LRP5, LRP6, LRPAP1, LRRC1, LRRC66, LSG1, LSM5, LTBP1, LUC7L, LUC7L3, LYL1, LYPD8, LYPLAL1, LYST, LYZ, LZTS3, MAEA, MAGT1, MAL2, MALT1, MAN2A1, MANEA, MAOB, MAP2K2, MAP2K4, MAP2K7, MAP3K10, MAP3K21, MAP3K7, MAP4K2, MAPKAPK3, MAPKAPK5, MAPRE1, MARCHF5, MARCHF8, MATN4, MAVS, MAX, MBNL1, MBNL3, MCAT, MCCC1, MCL1, MCM3AP, MCM4, MCOLN2, MCU, MDC1, MDH2, MDM2, MDM4, ME2, ME3, MEAK7, MECP2, MED10, MED21, MED25, MED28, MED4, MED7, MED8, MEF2C, MEP1A, MEP1B, MESP1, METTL21A, METTL3, METTL6, MFGE8, MFSD11, MFSD2A, MFSD2B, MFSD8, MGAT1, MGAT4A, MGLL, MGME1, MGMT, MGP, MGST3, MIB1, MIB2, MICAL1, MICALL2, MICU2, MID1, MID1IP1, MID2, MIDN, MIIP, MKI67, MKNK1, MKRN1, MLLT10, MME, MMP1, MMP11, MMP15, MMP2, MMP9, MOGAT2, MON1B, MPHOSPH8, MPP1, MPZL1, MRC2, MRFAP1, MRM1, MRPL16, MRPL19, MRPL21, MRPL38, MRPL42, MRPL44, MRPL9, MRPS2, MRTFA, MS4A1, MS4A12, MSH3, MSL3, MSMB, MT3, MTARC2, MTCH1, MTDH, MTHFD1, MTIF2, MTM1, MTMR3, MTR, MTRF1, MTRF1L, MTRR, MUC13, MUL1, MUSK, MVK, MVP, MX1, MXD1, MXRA5, MYBL2, MYBPHL, MYL12B, MYO10, MYO1G, NAAA, NAALADL1, NAGK, NAMPT, NAP1L1, NAPSA, NASP, NCF1, NCF4, NCSTN, NDC1, NDFIP1, NDUFA10, NDUFA12, NDUFAF6, NDUFC1, NDUFC2, NDUFV2, NEK2, NEK3, NELFCD, NENF, NET1, NEU1, NF1, NFATC2IP, NFKBIZ, NIBAN1, NIPAL3, NIT2, NME2, NME6, NMI, NOCT, NOL10, NOL9, NOLC1, NOS2, NOTCH4, NPC2, NQO1, NR1H2, NRBF2, NRP1, NSD2, NSMCE4A, NSUN2, NSUN3, NSUN5, NSUN6, NT5DC1, NTAN1, NUAK1, NUAK2, NUCKS1, NUDT1, NUDT15, NUDT2, NUGGC, NUMA1, NUP155, NUP210, NUP214, NUP93, NXT2, OAS2, OAT, OCIAD1, OCRL, OGA, OGFOD1, OGFRL1, OGN, OGT, OLFM4, OLFML1, OLFML2A, OR51E1, OSBP, OSBPL10, OSBPL7, OSM, OSTF1, OTC, OTUD5, OTULINL, OVGP1, OVOL1, OXCT1, OXT, P2RX4, P2RX7, P2RY13, PAAF1, PABIR2, PABPC4, PABPN1, PACSIN2, PADI2, PAEP, PAFAH2, PAIP1, PAK1, PALS1, PAN3, PANK2, PANK3, PANX1, PAOX, PAPSS2, PARM1, PARP1, PARP15, PARP3, PARP6, PARVG, PASK, PATL1, PBK, PCGF3, PCK1, PCMTD1, PCNX3, PCYOX1L, PDAP1, PDCD6IP, PDE12, PDE4B, PDGFRB, PDHA1, PDK1, PDK3, PDXK, PECR, PEDS1, PEF1, PEX19, PEX2, PFKFB2, PFKFB3, PFKL, PFKP, PGD, PGGT1B, PGM1, PHACTR1, PHLPP1, PHOSPHO1, PHYH, PHYKPL, PI4KA, PIGL, PIK3AP1, PIK3C2B, PIK3C3, PIK3R5, PIKFYVE, PIM1, PIPOX, PIR, PITPNC1, PITPNM1, PKDCC, PLA2G2D, PLA2G2F, PLA2G4A, PLA2G6, PLA2G7, PLAC8, PLCB2, PLEKHA1, PLEKHA8, PLEKHG3, PLEKHG6, PLIN3, PLK1, PLOD1, PLS3, PLSCR4, PLXNA3, PM20D2, PMF1, PML, PNPLA6, PNPO, POGLUT3, POLA2, POLK, POLM, POLR1A, POLR1D, POLR3D, POP4, PORCN, POSTN, POU2AF1, PPARD, PPARGC1B, PPIH, PPIL2, PPIL4, PPM1F, PPP1R10, PPP1R15B, PPP1R16A, PPP1R9B, PPP2CA, PPP2R1A, PPP2R5A, PPP2R5C, PPP6C, PPP6R2, PRCC, PRCP, PRDM4, PRDX1, PRKAR1A, PRKCD, PRKCH, PRKD2, PRKDC, PRKG2, PRKRIP1, PRKX, PRLR, PRMT1, PROCR, PRPF19, PRPF3, PRPF4, PRPF6, PRPS1, PRPS2, PRR14L, PRRG4, PRRT1, PRXL2A, PSAP, PSEN1, PSEN2, PSMB9, PSMD11, PSMG1, PTBP3, PTDSS1, PTER, PTGES2, PTGES3, PTK7, PTPA, PTPRJ, PTS, PUF60, PXDC1, PYY, QDPR, QSOX1, R3HDM1, RAB11FIP4, RAB18, RAB27A, RAB38, RAB3GAP1, RAB3GAP2, RAB7A, RAB7B, RABEP2, RABEPK, RABIF, RAC3, RAD1, RAE1, RAI14, RALB, RALGDS, RAMP1, RAP1A, RAP2B, RAPGEF1, RAPGEF2, RAPGEF5, RAPGEFL1, RAPH1, RASA1, RASGEF1B, RASGRP2, RASGRP3, RASSF2, RB1CC1, RBBP7, RBBP9, RBFA, RBFOX2, RBM10, RBM17, RBM22, RBM38, RBM39, RBM4B, RBM5, RBP1, RCAN3, RCC1, RCC2, RCN2, RCOR1, RCSD1, REEP5, REL, RELA, RELL1, RESF1, RETSAT, RFC2, RFC3, RFESD, RFFL, RFK, RFWD3, RFXAP, RGCC, RGL1, RGS1, RGS10, RGS5, RHBDL2, RHEX, RHOA, RHOF, RHOH, RHOQ, RHOU, RHPN1, RIDA, RIGI, RIOK1, RIOK2, RIPOR2, RIT1, RMI2, RMND1, RMND5A, RNF128, RNF135, RNF14, RNF144A, RNF4, RNF40, RNF8, RNFT1, RNPEPL1, RNPS1, ROS1, RPAP1, RPF1, RPL11, RPL26, RPL27, RPL34, RPL38, RPL5, RPL6, RPN1, RPP40, RPRD2, RPS23, RPS6KB1, RPUSD3, RRAGC, RREB1, RRM2B, RRP1B, RRP8, RRP9, RSAD2, RTCB, RWDD4, RYK, S100A10, S100A12, S100A14, S100A16, S100A6, S1PR3, S1PR4, SAAL1, SAFB2, SAMD9, SAP30BP, SAR1B, SART3, SASH3, SAT1, SBK1, SBNO2, SBSPON, SCAMP2, SCARA3, SCARB2, SCIMP, SCLY, SCN8A, SCO1, SCPEP1, SCRN2, SDC1, SDE2, SDHAF2, SDHB, SDR42E1, SDSL, SEC22C, SEC24A, SEC31A, SEC61A1, SEC63, SELENBP1, SELENOF, SELENOO, SELL, SELPLG, SEMA3G, SEMA4F, SEMA4G, SEMA7A, SENP2, SEPHS2, SEPTIN11, SEPTIN6, SEPTIN7, SEPTIN9, SERBP1, SERINC1, SERPINB1, SERPINB10, SERPINB6, SERPINB9, SERPINE2, SERPING1, SETD5, SETX, SF3B6, SFRP1, SFRP5, SFT2D1, SFT2D2, SFTPD, SFXN1, SGCA, SGIP1, SGK1, SGMS2, SGPP2, SGSM1, SGTA, SH2B1, SH2B2, SH2D1A, SH2D1B, SH3BP2, SH3D19, SH3GLB1, SH3KBP1, SH3PXD2B, SHQ1, SHROOM3, SI, SIDT2, SIGLEC5, SIKE1, SIRPB1, SIT1, SLAMF6, SLAMF7, SLAMF8, SLC12A5, SLC15A1, SLC16A5, SLC18B1, SLC19A1, SLC1A1, SLC1A5, SLC25A24, SLC25A25, SLC25A29, SLC25A3, SLC25A36, SLC25A37, SLC25A43, SLC28A1, SLC29A1, SLC29A3, SLC2A11, SLC2A2, SLC30A10, SLC30A9, SLC35A3, SLC35A5, SLC35F5, SLC35G1, SLC37A2, SLC38A1, SLC39A14, SLC39A4, SLC39A9, SLC41A3, SLC43A2, SLC46A3, SLC4A1AP, SLC4A2, SLC4A4, SLC51A, SLC52A3, SLC5A1, SLC5A12, SLC5A6, SLC5A8, SLC67A2, SLC6A4, SLC71A2, SLC8B1, SLC9A2, SLCO2B1, SLIT1, SLIT3, SLPI, SLU7, SLX9, SMAD1, SMAP2, SMC1A, SMC1B, SMG9, SMIM30, SMPDL3B, SMU1, SMUG1, SMURF1, SNAPC3, SNF8, SNRNP70, SNRPA, SNRPB, SNRPN, SNX14, SNX2, SNX20, SNX24, SNX5, SNX9, SOAT2, SOCS5, SOD1, SOD2, SORBS3, SOX13, SP110, SP140, SPAG17, SPARC, SPDEF, SPI1, SPINK1, SPINK4, SPMIP6, SPN, SPPL2A, SPSB4, SPTAN1, SPTLC2, SRD5A1, SRGAP1, SRGN, SRPX, SRRM2, SRSF1, SSH1, SSH2, SSRP1, ST3GAL1, ST6GALNAC4, ST6GALNAC6, ST8SIA4, STAG2, STARD10, STARD4, STAT5A, STEAP3, STEEP1, STK38, STMN2, STN1, STON2, STRIP1, STT3B, STX16, STX17, STX4, STX7, STXBP3, SUCLG1, SUCLG2, SUGT1, SULT1B1, SUMO2, SUN2, SUPT4H1, SUPT5H, SUPV3L1, SUSD3, SUZ12, SYAP1, SYMPK, SYNGAP1, SYNJ1, SYT13, SYTL2, SYTL3, SZT2, TAB1, TAC3, TACC3, TACO1, TADA3, TAF6L, TAF7, TAGAP, TAGLN2, TALDO1, TAOK3, TAP2, TAPT1, TARS2, TBC1D7, TBC1D9B, TBCA, TBCC, TBCEL, TBL1Y, TBL2, TBXAS1, TC2N, TCEA1, TCF3, TCF7, TCIRG1, TCN1, TCOF1, TDRD7, TENT2, TENT4B, TENT5C, TERF2IP, TES, TESPA1, TET2, TGM2, THAP12, THBS1, THOC7, THUMPD2, TIAM1, TIMD4, TIMELESS, TIMP2, TIPE3, TKFC, TLN1, TLR10, TLR8, TM7SF3, TMBIM6, TMCO4, TMED5, TMEM109, TMEM126A, TMEM126B, TMEM139, TMEM14A, TMEM154, TMEM167A, TMEM175, TMEM176B, TMEM236, TMEM254, TMEM258, TMEM263, TMEM273, TMEM33, TMEM45B, TMEM51, TMEM61, TMEM63A, TMEM87A, TMEM98, TMEM9B, TMIGD1, TMPRSS4, TMSB10, TMTC4, TMX4, TNFAIP3, TNFAIP8, TNFRSF17, TNFSF10, TNFSF13, TNK2, TNNC2, TNRC6C, TNS4, TOM1L1, TOP2A, TOP2B, TOR1AIP2, TOR1B, TOX, TPD52, TPM1, TPST2, TRA2B, TRAF6, TRAK1, TRAPPC12, TRAPPC9, TRAT1, TRDMT1, TRIB3, TRIM13, TRIM15, TRIM25, TRIM26, TRIM4, TRIM40, TRIM5, TRIM6, TRIM66, TRIM8, TRMU, TRPV6, TRRAP, TSEN15, TSN, TSPAN17, TSPAN5, TSPAN6, TSPAN9, TSPO, TSPOAP1, TSPYL1, TTC21A, TTC22, TTC31, TTC33, TTC39B, TTC39C, TTC9C, TTYH2, TTYH3, TUBA1A, TUBA1C, TUBB2B, TUFT1, TXLNG, TXN, TXN2, TXNIP, TXNRD1, TXNRD3, TYW3, U2SURP, UBA1, UBE2D4, UBE2L6, UBE2V2, UBE2Z, UBLCP1, UBOX5, UBXN4, UBXN7, UBXN8, UCHL3, UGT2A3, ULK1, ULK3, UNC13D, UNG, UNK, UPP1, UPRT, UQCC2, UQCRFS1, UROD, UROS, USP11, USP18, USP19, USP20, USP53, UTP6, UVRAG, VAMP7, VAMP8, VARS2, VAV2, VBP1, VCAN, VDR, VIL1, VIM, VMA21, VNN1, VNN2, VPS16, VPS26C, VPS39, VRK3, WASF2, WBP1L, WDFY4, WDR19, WDR26, WDR3, WDR36, WDR48, WDR5, WDR70, WDR73, WDR77, WDR82, WDR91, WFDC1, WIPF1, WIPF2, WIPI2, WRAP73, WTAP, WWP1, XCL1, XIAP, XPNPEP1, XPNPEP2, XPO6, XPO7, XRCC1, XRCC3, XRCC5, XRN1, YAE1, YBX1, YBX3, YKT6, YME1L1, YPEL1, YWHAZ, ZAP70, ZBP1, ZBTB18, ZBTB24, ZC3H13, ZC3H7A, ZCCHC2, ZCCHC8, ZCCHC9, ZDHHC14, ZDHHC7, ZDHHC9, ZFP2, ZFP30, ZFP36L2, ZFYVE27, ZNF133, ZNF146, ZNF18, ZNF182, ZNF207, ZNF217, ZNF23, ZNF250, ZNF268, ZNF276, ZNF280B, ZNF281, ZNF322, ZNF354A, ZNF428, ZNF572, ZNF585A, ZNF622, ZNF655, ZNF664, ZNF672, ZNF674, ZNF746, ZNF75D, ZNF846, ZNHIT3, ZP3, ZRSR2, ZSCAN29, ZWINT, ZXDC
Column: 41598_2018_27019_MOESM12_ESM.xlsx-Results_ASE_final_modif-Unnamed_5
Caption: overlapping 12,755 genes were tested for ASE in at least one tissue (Supplementary Table **S11**)  Supplementary Table S11

Genes (67): ATL3, BBIP1, BTN1A1, CC2D1B, CDK6, CENPB, CRACD, CRYM, CYP2C18, DENND1A, DEPDC1B, DHX57, DOCK7, DTNA, EIF2AK4, ERVV-2, EXOSC8, FSIP2, GPHRA, GRPEL1, ISG15, KDM5A, LARP1, LDLR, MEGF11, MGA, MOXD1, MRGPRX1, MTMR9, MYH11, MYL12B, OTOF, PDE4DIP, POLR1D, PRKAG2, PRSS3, PRTG, PSMD6, PTMA, PTMS, PTPRC, R3HDM1, RGS3, RMC1, ROBO3, RPL13A, RPL31, RPL7, RPL7A, RPS2, RPS24, RPS25, SEM1, SI, SIGLEC5, SLC71A1, SLC7A3, SP100, STAB2, STARD9, TADA2A, TNC, TPT1, TRMT13, TTR, TUBB6, ZEB1
Column: 41598_2018_27019_MOESM3_ESM.xlsx-cpm_expr_antisens-Unnamed_5
Caption: Trimmed Mean of M-values normalization method (TMM)18 implemented in edgeR (Supplementary Tables S1 and **S2**)  Supplementary Table S2

Paper: PMC5998120 (part 3 of 3)
